Gene lists read by software from the paper's tables and supplementary files (Rummagene). Names were converted to human gene symbols, whatever the organism studied; row order is not kept.

Genes (1828): AAGAB, AAMDC, AARS1, AARS2, ABCA5, ABCB8, ABCG2, ABHD14B, ABHD16A, ABL1, ABR, ABRACL, ACAD11, ACAD8, ACADL, ACADVL, ACAP2, ACAT2, ACE, ACOT7, ACOX1, ACP6, ACSBG1, ACSL6, ACSM5, ACSS2, ACTN1, ACTN2, ACTR1A, ACTR1B, ACTR5, ADAM10, ADAM11, ADAM15, ADAM23, ADAP1, ADAR, ADCY1, ADCY2, ADCY3, ADCY8, ADCY9, ADD1, ADD2, ADGRA1, ADGRB1, ADGRG1, ADGRL2, ADGRL3, ADH1C, ADISSP, ADSS2, AGAP1, AGAP3, AGPAT1, AGPS, AGTPBP1, AHCY, AHNAK, AHSA1, AIDA, AIF1, AIF1L, AK1, AKAP1, AKAP13, AKR1B1, ALDH16A1, ALDH3A2, ALDH4A1, ALDOC, ALG2, ALG5, ALG8, ALOX5, ALOX5AP, AMT, AMZ2, ANK2, ANKRD13D, ANKRD45, ANLN, ANO10, ANO3, ANO5, ANP32A, ANP32B, ANXA11, ANXA7, AP2A1, AP2A2, AP3D1, AP3S2, AP5M1, APBA2, APC, APEH, APOC2, APOH, ARAP2, ARFGAP2, ARFGAP3, ARFGEF2, ARHGAP1, ARHGAP12, ARHGAP21, ARHGAP39, ARHGAP44, ARHGAP5, ARHGDIB, ARHGEF16, ARHGEF18, ARHGEF25, ARHGEF4, ARL3, ARL6IP4, ARL6IP5, ARMC10, ARMC6, ARMC9, ARPP21, ARRB1, AS3MT, ASAP1, ASB1, ASIC2, ASNS, ASPHD1, ASPSCR1, ASTN1, ATAT1, ATCAY, ATE1, ATG2B, ATG5, ATG9A, ATIC, ATL1, ATP13A1, ATP2A2, ATP2B1, ATP2B2, ATP5MJ, ATP6V1C1, ATP6V1G2, ATP8A2, ATRNL1, AVL9, B3GLCT, B4GAT1, BAD, BAG2, BAG5, BAIAP2, BANF1, BASP1, BBOX1, BCAM, BCAT2, BCHE, BCKDHA, BCL2L1, BICD2, BIN1, BLOC1S2, BLTP1, BLTP3A, BLTP3B, BLVRB, BMERB1, BOD1, BORCS5, BORCS6, BORCS7, BPGM, BPI, BRI3BP, BRINP1, BST2, BTF3L4, BTN2A1, BTN3A1, BTN3A2, BTN3A3, C11orf68, C15orf40, C1QA, C1QL3, C2orf69, CA14, CA8, CAB39L, CABLES2, CACFD1, CACHD1, CACNA1E, CACNA2D1, CACNA2D2, CACNA2D3, CACNB3, CACNB4, CACNG3, CADM1, CADPS, CADPS2, CALB2, CALCOCO2, CALHM2, CALU, CAMK1D, CAMK1G, CAMK2A, CAMKK2, CAMKV, CAMLG, CAMSAP3, CAND2, CANX, CAP1, CAP2, CAPG, CAPN1, CAPN2, CAPZA1, CARD19, CARM1, CARMIL1, CARTPT, CASKIN1, CASP7, CASTOR1, CAT, CBLN4, CC2D1A, CC2D1B, CCDC127, CCDC134, CCDC136, CCDC167, CCDC177, CCDC186, CCDC32, CCDC40, CCDC47, CCDC6, CCDC85A, CCDC88A, CCDC9, CCDC91, CCDC92, CCS, CCT3, CCT5, CD274, CD2AP, CD38, CD40, CD46, CD53, CD82, CDA, CDC16, CDC23, CDC42BPA, CDC42BPB, CDH10, CDH13, CDH18, CDH4, CDH6, CDH7, CDK5, CDK5RAP3, CEP170, CEP170B, CEP41, CEPT1, CERS4, CFAP36, CFHR2, CFL2, CGREF1, CHCHD3, CHCHD7, CHDH, CHL1, CHLSN, CHML, CHMP2A, CHMP3, CHN1, CHN2, CHORDC1, CHUK, CIAPIN1, CISD1, CISD2, CKB, CLCN3, CLCN7, CLDN10, CLEC2L, CLEC3B, CLIC1, CLN8, CLPTM1, CLTA, CLUH, CMIP, CMPK1, CMPK2, CMTM6, CNNM2, CNNM3, CNOT12, CNPY2, CNPY3, CNPY4, CNR1, CNST, CNTN1, CNTN2, CNTN4, CNTN5, CNTNAP4, CNTNAP5, COA4, COBL, COG4, COG7, COL18A1, COL26A1, COMMD4, COMTD1, COPG1, COPS2, COQ5, COQ8A, CORO1A, CORO1B, CORO2A, CORO2B, CORO7, COX11, COX20, COX7A1, CPD, CPLX1, CPLX2, CPNE2, CPNE4, CPNE7, CPNE8, CPPED1, CPS1, CPT1A, CPTP, CPVL, CRABP1, CRAT, CRK, CRLF1, CRLF3, CRPPA, CRTAC1, CRYAB, CRYBG3, CRYZ, CS, CSDC2, CSDE1, CSMD2, CSRP2, CSTB, CTNND1, CTNND2, CTPS1, CTSC, CTSF, CTSH, CTTN, CTTNBP2, CTTNBP2NL, CTU2, CUL2, CUL3, CUL7, CUL9, CUTA, CWC27, CWF19L1, CXADR, CYB561, CYB5R2, CYBC1, CYC1, CYP27A1, CYP46A1, CYP7B1, CYRIB, CYSTM1, CYTH3, CZIB, DAAM1, DAAM2, DAB1, DAB2IP, DAGLA, DAGLB, DARS2, DBNDD1, DCAKD, DCC, DCLK2, DCTN2, DDAH1, DDAH2, DDHD2, DDX19A, DDX19B, DDX42, DECR1, DECR2, DEF8, DENND1A, DENR, DEPDC5, DEPTOR, DESI1, DGKA, DGKB, DGKG, DGKI, DGUOK, DHCR7, DHODH, DHRS11, DHX38, DIMT1, DIP2B, DIPK1A, DIRAS1, DIRAS2, DIXDC1, DLAT, DLG1, DLG2, DLGAP2, DLST, DMAC2, DMXL1, DMXL2, DNAJA4, DNAJB14, DNAJB2, DNAJB4, DNAJC11, DNAJC12, DNAJC19, DNAJC28, DNAJC5, DNAJC6, DNM3, DNPH1, DOC2A, DOCK10, DOCK4, DOCK5, DOCK9, DOP1B, DPCD, DPH3, DPH5, DPP10, DPY19L3, DPYSL2, DPYSL4, DPYSL5, DSTYK, DTD1, DTNBP1, DUSP12, DUSP3, DYNC1I2, DYNC1LI1, DYNLL1, EARS2, EBAG9, ECE1, ECHDC2, EEF1A1, EEF1AKMT2, EEF1E1, EFHD1, EFNA1, EFNA3, EFNA5, EGFR, EHBP1, EHMT2, EIF1AD, EIF2A, EIF2B1, EIF2B2, EIF2B4, EIF4E2, EIF4E3, EIF4G3, EIF5B, ELAC2, ELMOD1, ELOC, ELP1, ELP3, EMB, EML1, EML2, EML6, ENAH, ENPP5, ENSA, EPB41, EPB41L3, EPB41L4A, EPG5, EPHB2, EPHB3, EPHB6, EPM2AIP1, EPN1, EPRS1, EPS15, EPS8L2, ERAP2, ERBIN, ERC2, ERCC2, ERI3, ERICH3, ERLEC1, ERLIN1, ERO1A, ERO1B, ERP29, ETFA, ETFB, ETNPPL, EVI5, EVI5L, EVL, EWSR1, EXD2, EXOC6, EXOSC5, EXTL2, F12, FAAH, FABP6, FAHD1, FAHD2A, FAHD2B, FAM107B, FAM110B, FAM114A1, FAM114A2, FAM120A, FAM120B, FAM131B, FAM13A, FAM171A2, FAM177A1, FAM221A, FAM234A, FAM241B, FAM3C, FAM81A, FARP1, FARP2, FARS2, FASTKD4, FBXL16, FBXL18, FBXO22, FBXO27, FCER1G, FCGRT, FCHO1, FCSK, FERMT3, FGF1, FGF2, FH, FHIP2A, FHIP2B, FHIT, FHL3, FHOD3, FIG4, FIS1, FKBP15, FKBP2, FKBP9, FLNC, FLOT1, FLOT2, FMN2, FMNL2, FOXRED1, FSCN1, FTO, FTSJ3, FYN, FYTTD1, FZD7, GABRA1, GABRB1, GAD2, GALK1, GALK2, GALNT16, GAMT, GAP43, GAPDH, GAPVD1, GARNL3, GATC, GATD1, GBA1, GBE1, GBP3, GC, GCA, GCHFR, GCN1, GDI2, GET1, GFAP, GFM1, GFPT1, GFRA2, GFUS, GGACT, GGH, GGT5, GGT7, GIT1, GIT2, GLMN, GLRA3, GLRX2, GLS, GLTP, GMPS, GNAZ, GNB4, GNG10, GNG13, GNG7, GNPDA1, GNPDA2, GOLGA3, GOLGA5, GOLGA7B, GOLPH3L, GOPC, GORASP2, GOSR1, GPD2, GPM6A, GPNMB, GPR155, GPRC5B, GPRIN3, GPSM1, GPT, GRAMD2B, GRIK2, GRIN2A, GRIP2, GRK5, GRM1, GRM2, GRM3, GRM5, GRM7, GRM8, GRN, GRPEL1, GSDME, GSKIP, GSS, GSTCD, GSTK1, GSTM1, GSTM4, GSTM5, GTF2I, GUCY1A2, GYS1, H1-10, H1-2, H1-3, HABP4, HACE1, HACL2, HAPLN1, HARS1, HCN3, HDDC3, HEATR3, HECW2, HEPACAM, HEXD, HIBADH, HID1, HIKESHI, HIP1, HIP1R, HK1, HLA-A, HLA-B, HLA-C, HLA-DMA, HLA-F, HLA-G, HMBS, HMGB2, HMGCS1, HMGN1, HMGN4, HMOX2, HNRNPR, HOGA1, HOMER1, HOMER2, HP, HP1BP3, HPCA, HPCAL1, HPCAL4, HPR, HPS4, HRAS, HSD17B12, HSP90AA1, HSPA12A, HSPA1A, HSPA1L, HSPA4, HSPB1, HSPD1, HSPE1, HSPG2, HTR1A, HYKK, IARS1, IARS2, ICA1, ICA1L, ICAM5, IDE, IDH1, IDI1, IFI44, IGF2R, IGFBP2, IGSF21, IGSF8, IL18, IMPACT, INA, INF2, INPP4A, INPP4B, INPP5D, IPO5, IPO7, IRF3, ISCA2, ISCU, ISLR, ISLR2, ISOC1, IST1, ISYNA1, ITGA1, ITGB5, ITIH3, ITIH5, ITPA, ITPKA, ITPKB, JAKMIP1, JAKMIP3, JAM3, JMY, JPT1, KANK2, KATNAL1, KAZN, KCNIP2, KCNJ11, KCNK4, KCNMA1, KCNMB4, KCNN3, KCNQ2, KCTD10, KCTD16, KCTD2, KCTD21, KCTD6, KCTD7, KDSR, KHK, KIAA0930, KIAA1217, KIF3A, KIF5A, KIF5B, KIFC2, KLHDC9, KLHL22, KNG1, KPNA2, KPNA3, KRT222, KSR2, KYAT1, L3HYPDH, LACC1, LACTB, LACTB2, LAMC1, LANCL1, LAP3, LARP1, LARP6, LARS1, LBP, LCP1, LDAF1, LDHB, LDHD, LGALS3, LHPP, LIAS, LIMCH1, LIMK1, LIN7B, LINGO1, LITAF, LLGL1, LMAN2, LMAN2L, LMBRD1, LMF2, LMNA, LMOD1, LMTK1, LNPEP, LPA, LPAR1, LPP, LRBA, LRFN5, LRP1B, LRP4, LRP8, LRRC8A, LRRC8C, LRRFIP2, LRSAM1, LSAMP, LSM6, LSS, LYN, LYRM4, LYRM7, LYSMD1, LZTFL1, LZTS1, MACROD2, MAF1, MAGI1, MAGI2, MAIP1, MAL2, MAN2A2, MAN2B1, MAN2B2, MAP2K5, MAP6D1, MAPDA, MAPK10, MAPRE1, MAPRE2, MAPT, MARS2, MAVS, MBLAC2, MCAT, MCC, MCCC2, MCF2L, MCTP1, MDH1, MDH2, MDN1, ME1, METTL13, METTL14, METTL26, METTL2B, MFGE8, MGARP, MGLL, MGRN1, MGST1, MGST2, MIEF1, MIF, MIMS1, MIMS2, MINDY2, MINDY3, MIOS, MIPEP, MIX23, MKRN1, MKRN2, MLEC, MLF1, MLF2, MMS19, MMUT, MNDA, MOB3A, MOB3B, MOBP, MOCS1, MON1A, MON1B, MON2, MPP2, MPP3, MPZL1, MRNIP, MRPL11, MRPL23, MRPL48, MRPL54, MRPS34, MRS2, MRTFB, MSH2, MSH3, MSH6, MSRA, MSRB2, MT1E, MT1M, MT2A, MTARC1, MTARC2, MTCH1, MTCH2, MTERF4, MTFMT, MTFP1, MTFR1L, MTG1, MTG2, MTHFD1L, MTIF2, MTMR7, MTPN, MTR, MTRF1, MTSS2, MTX1, MUL1, MVB12B, MVK, MVP, MX1, MYDGF, MYH10, MYO18A, MYO1D, MYO1E, MYRIP, NAA15, NAA25, NAA80, NACAD, NAP1L4, NAPA, NAV1, NCAM1, NCF4, NCK1, NCKIPSD, NCLN, NCS1, NDN, NDRG4, NDUFA6, NDUFAF1, NDUFAF4, NDUFS2, NEBL, NECAB1, NECAP2, NECTIN2, NEFH, NEFL, NEFM, NEGR1, NEK4, NEK6, NEK7, NEK9, NENF, NFASC, NFKB1, NFXL1, NGB, NGEF, NHLRC2, NIBAN1, NIBAN2, NIFK, NIPSNAP2, NME2, NME3, NMRK1, NMT1, NOC3L, NOLC1, NOP58, NOS1, NPEPPS, NPM1, NPM2, NPTXR, NRBF2, NRBP2, NRDC, NRP2, NRSN1, NSF, NSFL1C, NSUN2, NT5C, NT5C1A, NT5C2, NT5C3A, NT5DC3, NT5M, NTM, NTN1, NTNG1, NTRK2, NUCB1, NUDCD1, NUDCD3, NUDT15, NUDT16, NUDT9, NUMA1, NUP85, NYAP1, NYAP2, OAS3, OCIAD1, OCIAD2, OGA, OGDH, OGDHL, OGFOD2, OLA1, OLFML1, OMG, OPA1, OPA3, OPCML, OPLAH, OPTN, OSBPL1A, OSBPL2, OSBPL3, OTUD3, OTUD7A, OTULIN, OXA1L, OXLD1, OXNAD1, OXR1, OXSR1, P2RX7, P2RY1, P2RY12, P4HB, PAAF1, PABPC1, PACS1, PACSIN1, PACSIN2, PACSIN3, PAFAH1B1, PAFAH1B2, PAFAH1B3, PAK2, PAK5, PALM, PALS2, PAM, PANK2, PANK4, PANX1, PAPSS2, PARK7, PARL, PARP1, PARP10, PCBP3, PCCA, PCDH1, PCDH10, PCDH17, PCDH8, PCDH9, PCDHB10, PCDHB16, PCDHB4, PCDHB5, PCDHGC3, PCGF5, PCLO, PCMT1, PCSK1, PCYOX1L, PCYT2, PDCD10, PDCD4, PDCD5, PDE1A, PDE1B, PDE4B, PDE4D, PDF, PDIA3, PDP1, PDPK1, PDPR, PDXP, PDYN, PDZD8, PEA15, PEAK1, PEBP1, PECAM1, PEX11A, PEX14, PEX3, PEX5L, PEX6, PFAS, PFKFB2, PFKP, PGAM5, PGAP1, PGBD5, PGM2L1, PGM3, PGP, PGS1, PHACTR1, PHB1, PHLDB1, PHLPP2, PHYHIP, PI4K2A, PICK1, PIGO, PIGQ, PIH1D1, PIK3C2A, PIK3CA, PIK3IP1, PIK3R2, PIN1, PIP4K2C, PISD, PITPNB, PITPNC1, PITPNM2, PKP4, PLA2G4A, PLA2G4C, PLAAT3, PLAT, PLAUR, PLCB1, PLCB3, PLCB4, PLCD3, PLCG1, PLCH2, PLD3, PLEC, PLEKHA1, PLEKHA5, PLEKHA7, PLEKHD1, PLEKHG5, PLEKHO2, PLG, PLIN4, PLPP6, PLSCR3, PLTP, PLXNA4, PLXNB2, PLXNC1, PMF1, PMM1, PNISR, PNKP, PNMA8A, PNOC, PNPLA6, PNPLA7, PNPT1, POFUT1, POLG2, POLI, POLR2E, POLR2H, POMGNT2, PPFIA2, PPFIA3, PPFIA4, PPIA, PPIAL4G, PPIL1, PPM1F, PPME1, PPP1R12B, PPP1R12C, PPP1R14B, PPP1R16A, PPP1R1A, PPP1R21, PPP1R37, PPP1R3G, PPP2R2A, PPP3CA, PPP3CC, PPTC7, PRAG1, PRDX2, PRKAB1, PRKAG1, PRKCA, PRKCB, PRKCD, PRKCSH, PRKG2, PRMT2, PRMT3, PRMT7, PRMT8, PROCR, PRODH, PRORP, PRP4K, PRPSAP1, PRR36, PRRC1, PRXL2B, PSEN1, PSMA4, PSMB3, PSMB4, PSMB9, PTGES, PTGR1, PTK2B, PTPA, PTPMT1, PTPN11, PTPRF, PTPRJ, PTPRS, PTPRT, PTRH1, PTTG1IP, PVR, PXK, PXN, PYGB, PYGL, PYGM, PYROXD2, QARS1, QNG1, QPCT, QRSL1, QTRT2, RAB11A, RAB11FIP5, RAB18, RAB21, RAB26, RAB29, RAB31, RAB3A, RAB3C, RAB3GAP2, RAB3IP, RAB40C, RAB5A, RAB5B, RAB7A, RABEP1, RABEPK, RABGAP1, RABGAP1L, RABGGTB, RALB, RALY, RAP1GAP, RAP1GDS1, RAP2B, RAPGEF2, RAPGEFL1, RAPH1, RARS1, RARS2, RASA1, RASA4, RASGRF1, RASGRP1, RASGRP2, RBBP9, RBKS, RBP7, RBSN, RCAN1, RCAN2, RCC1, RCC1L, RCCD1, RCHY1, RCN1, RCN2, REEP5, REEP6, RELL2, REM2, RETREG2, RETREG3, RETSAT, RFT1, RFTN1, RGS14, RGS17, RGS6, RGS7, RHBDD2, RHBDF1, RHCG, RHOBTB3, RHPN2, RIC3, RIDA, RILPL1, RIMS1, RIMS2, RIMS3, RIPK2, RLBP1, RMC1, RMDN1, RMDN3, RNASEL, RNASET2, RNF114, RNF123, RNF14, RNF141, RNF149, RNMT, ROBO1, ROBO2, ROMO1, RPA1, RPRD1B, RPS6KA1, RPS6KA2, RPTOR, RRAS2, RRP1, RRP12, RTF2, RTN1, RTN4, RUFY1, RUSF1, RWDD1, RYR2, S100A16, SAAL1, SAMD10, SAMD12, SAR1B, SARDH, SARM1, SARS2, SAT2, SBDS, SBF1, SBF2, SCAI, SCAMP1, SCAMP4, SCARB2, SCFD1, SCG2, SCG3, SCG5, SCGN, SCN2A, SCO1, SCRIB, SCRN3, SDAD1, SDC4, SDHAF4, SDK2, SEC14L2, SEC24C, SELENBP1, SELENOI, SELENOW, SEMA4A, SEPTIN11, SEPTIN2, SEPTIN3, SEPTIN4, SEPTIN9, SERAC1, SERGEF, SERINC5, SERPINE2, SERPINF1, SETD9, SEZ6L, SEZ6L2, SF3B3, SFXN1, SFXN3, SGSM1, SGSM2, SGTB, SH3BGRL3, SH3GL3, SH3PXD2A, SHB, SHC3, SHD, SHISA4, SHISA9, SHMT1, SIAE, SIPA1L1, SIRPB1, SKIC8, SLC12A9, SLC13A3, SLC16A14, SLC16A3, SLC16A7, SLC17A7, SLC1A1, SLC20A2, SLC25A1, SLC25A11, SLC25A12, SLC25A17, SLC25A19, SLC25A23, SLC25A27, SLC25A40, SLC27A4, SLC29A2, SLC2A12, SLC2A13, SLC2A6, SLC2A8, SLC30A9, SLC35A4, SLC35G2, SLC39A10, SLC41A3, SLC43A3, SLC44A1, SLC45A4, SLC4A1AP, SLC4A8, SLC66A2, SLC6A11, SLC6A12, SLC75A1, SLC7A8, SLC8A2, SLC8A3, SLC9A1, SLCO1C1, SMAP1, SMAP2, SMCR8, SMG6, SMOC1, SMPD3, SMYD2, SNAP29, SNAP91, SNCA, SND1, SNF8, SNPH, SNX1, SNX16, SNX19, SNX2, SNX21, SNX27, SNX29, SNX32, SNX7, SNX8, SOAT1, SORCS1, SORCS2, SORCS3, SOWAHA, SPAST, SPATA2, SPATA33, SPATS2, SPATS2L, SPCS3, SPECC1, SPEG, SPG7, SPHK2, SPINT2, SPIRE2, SPOCK2, SPRY2, SPRYD4, SPTB, SRD5A3, SRGAP2, SRPK1, SRPRA, SRPRB, SRRT, SSBP2, SST, STARD3, STARD7, STAT1, STAT6, STAU1, STBD1, STIM2, STIP1, STK32C, STK38L, STK39, STK4, STON2, STRN, STRN3, STUB1, STUM, STX16, STX1B, STX4, STX6, STXBP3, STXBP5, STXBP5L, SUGT1, SULT4A1, SUN2, SURF4, SV2B, SYMPK, SYN2, SYN3, SYNDIG1, SYNGR1, SYNJ2, SYNPO2, SYT13, SYT3, SYT7, SYTL2, SZRD1, TAC1, TAC3, TACC2, TAGLN2, TANC2, TANGO2, TAP2, TARS2, TARS3, TAX1BP1, TAX1BP3, TBC1D10A, TBC1D19, TBC1D22A, TBC1D5, TBC1D9B, TBCC, TBK1, TEFM, TEX2, TFCP2, TGFBRAP1, THOP1, THRAP3, THUMPD3, TIMCC, TIMM44, TIMM9, TIMP2, TIPE3, TIRAP, TJP2, TKFC, TKT, TLCD4, TM6SF1, TMEM106B, TMEM109, TMEM119, TMEM120B, TMEM132B, TMEM135, TMEM165, TMEM169, TMEM175, TMEM222, TMEM230, TMEM25, TMEM33, TMEM41B, TMEM68, TMOD2, TMPO, TMPRSS5, TMT1A, TMT1B, TMTC4, TMX1, TNC, TNFAIP2, TNPO1, TNR, TOMM34, TOP2B, TOR1A, TP53RK, TPCN1, TPK1, TPM1, TPMT, TPP1, TPRKB, TPT1, TRAF2, TRAF3, TRAPPC10, TRAPPC2L, TRAPPC3, TRAPPC9, TREX1, TRHDE, TRIAP1, TRIM28, TRIM36, TRIM46, TRIM65, TRIP11, TRIQK, TRMT1, TRMT61B, TRNAU1AP, TRPT1, TRUB1, TSEN15, TSFM, TSPAN14, TSPAN2, TSPAN33, TSPAN4, TSPAN9, TSPO, TTC27, TTC39A, TTC39B, TTL, TTLL12, TTYH1, TTYH3, TUB, TUBG2, TXNL4A, TXNL4B, TYRO3, UAP1L1, UBAC1, UBASH3B, UBE2O, UBE2R2, UBE2V1, UBE2Z, UBE3B, UBR1, UBXN2B, UBXN6, UCHL1, UCK1, UEVLD, UFSP1, UGDH, UMPS, UNC119B, UNC13C, UNC5A, UNC5D, UPF3A, UQCC1, UQCC3, UQCR10, UQCRC1, URB1, USO1, USP30, USP4, USP47, VAC14, VAMP2, VAMP4, VAMP5, VAPA, VARS2, VASN, VASP, VAV2, VAV3, VCP, VCPKMT, VDAC2, VEZT, VGF, VIPAS39, VKORC1, VLDLR, VOPP1, VPS26B, VPS33B, VPS36, VPS37B, VPS37C, VPS4A, VPS4B, VSNL1, VSTM2B, VWA7, VWC2L, WARS1, WASF3, WASHC5, WBP2, WDFY1, WDFY3, WDR1, WDR18, WDR37, WDR45B, WDR6, WDR73, WDR81, WDR91, WIPF1, WIPF3, WIPI2, WNK2, WWP2, XRCC1, XRCC4, XRCC6, YARS1, YEATS4, YIF1A, YJEFN3, YOD1, YWHAE, ZC3HAV1, ZDHHC14, ZDHHC5, ZFYVE1, ZFYVE16, ZFYVE19, ZFYVE21, ZMAT2, ZNF598, ZW10, ZYX, ZZEF1
Column: 41588_2025_2291_MOESM3_ESM.xlsx-Table_S14-Unnamed_1

Genes (1831): AAGAB, AAMDC, AARS1, AARS2, ABCA5, ABCB8, ABCG2, ABHD14B, ABHD16A, ABL1, ABR, ABRACL, ACAD11, ACAD8, ACADL, ACADVL, ACAP2, ACAT2, ACE, ACOT7, ACOX1, ACP6, ACSBG1, ACSL6, ACSM5, ACSS2, ACTN1, ACTN2, ACTR1A, ACTR1B, ACTR5, ADAM10, ADAM11, ADAM15, ADAM23, ADAP1, ADAR, ADCY1, ADCY2, ADCY3, ADCY8, ADCY9, ADD1, ADD2, ADGRA1, ADGRB1, ADGRG1, ADGRL2, ADGRL3, ADH1C, ADISSP, ADSS2, AGAP1, AGAP3, AGPAT1, AGPS, AGTPBP1, AHCY, AHNAK, AHSA1, AIDA, AIF1, AIF1L, AK1, AKAP1, AKAP13, AKR1B1, ALDH16A1, ALDH3A2, ALDH4A1, ALDOC, ALG2, ALG5, ALG8, ALOX5, ALOX5AP, AMT, AMZ2, ANK2, ANKRD13D, ANKRD45, ANLN, ANO10, ANO3, ANO5, ANP32A, ANP32B, ANXA11, ANXA7, AP2A1, AP2A2, AP3D1, AP3S2, AP5M1, APBA2, APC, APEH, APOC2, APOH, ARAP2, ARFGAP2, ARFGAP3, ARFGEF2, ARHGAP1, ARHGAP12, ARHGAP21, ARHGAP39, ARHGAP44, ARHGAP5, ARHGDIB, ARHGEF16, ARHGEF18, ARHGEF25, ARHGEF4, ARL3, ARL6IP4, ARL6IP5, ARMC10, ARMC6, ARMC9, ARPP21, ARRB1, AS3MT, ASAP1, ASB1, ASIC2, ASNS, ASPHD1, ASPSCR1, ASTN1, ATAT1, ATCAY, ATE1, ATG2B, ATG5, ATG9A, ATIC, ATL1, ATP13A1, ATP2A2, ATP2B1, ATP2B2, ATP5MJ, ATP6V1C1, ATP6V1G2, ATP8A2, ATRNL1, AVL9, B3GLCT, B4GAT1, BAD, BAG2, BAG5, BAIAP2, BANF1, BASP1, BBOX1, BCAM, BCAT2, BCHE, BCKDHA, BCL2L1, BICD2, BIN1, BLOC1S2, BLTP1, BLTP3A, BLTP3B, BLVRB, BMERB1, BOD1, BORCS5, BORCS6, BORCS7, BPGM, BPI, BRI3BP, BRINP1, BST2, BTF3L4, BTN2A1, BTN3A1, BTN3A2, BTN3A3, C11orf68, C15orf40, C1QA, C1QL3, C2orf69, CA14, CA8, CAB39L, CABLES2, CACFD1, CACHD1, CACNA1E, CACNA2D1, CACNA2D2, CACNA2D3, CACNB3, CACNB4, CACNG3, CADM1, CADPS, CADPS2, CALB2, CALCOCO2, CALHM2, CALU, CAMK1D, CAMK1G, CAMK2A, CAMKK2, CAMKV, CAMLG, CAMSAP3, CAND2, CANX, CAP1, CAP2, CAPG, CAPN1, CAPN2, CAPZA1, CARD19, CARM1, CARMIL1, CARTPT, CASKIN1, CASP7, CASTOR1, CAT, CBLN4, CC2D1A, CC2D1B, CCDC127, CCDC134, CCDC136, CCDC167, CCDC177, CCDC186, CCDC32, CCDC40, CCDC47, CCDC6, CCDC85A, CCDC88A, CCDC9, CCDC91, CCDC92, CCS, CCT3, CCT5, CD274, CD2AP, CD38, CD40, CD46, CD53, CD82, CDA, CDC16, CDC23, CDC42BPA, CDC42BPB, CDH10, CDH13, CDH18, CDH4, CDH6, CDH7, CDK5, CDK5RAP3, CEP170, CEP170B, CEP41, CEPT1, CERS4, CFAP36, CFHR2, CFL2, CGREF1, CHCHD3, CHCHD7, CHDH, CHL1, CHLSN, CHML, CHMP2A, CHMP3, CHN1, CHN2, CHORDC1, CHUK, CIAPIN1, CISD1, CISD2, CKB, CLCN3, CLCN7, CLDN10, CLEC2L, CLEC3B, CLIC1, CLN8, CLPTM1, CLTA, CLUH, CMIP, CMPK1, CMPK2, CMTM6, CNNM2, CNNM3, CNOT12, CNPY2, CNPY3, CNPY4, CNR1, CNST, CNTN1, CNTN2, CNTN4, CNTN5, CNTNAP4, CNTNAP5, COA4, COBL, COG4, COG7, COL18A1, COL26A1, COMMD4, COMTD1, COPG1, COPS2, COQ5, COQ8A, CORO1A, CORO1B, CORO2A, CORO2B, CORO7, COX11, COX20, COX7A1, CPD, CPLX1, CPLX2, CPNE2, CPNE4, CPNE7, CPNE8, CPPED1, CPS1, CPT1A, CPTP, CPVL, CRABP1, CRAT, CRK, CRLF1, CRLF3, CRPPA, CRTAC1, CRYAB, CRYBG3, CRYZ, CS, CSDC2, CSDE1, CSMD2, CSRP2, CSTB, CTNND1, CTNND2, CTPS1, CTSC, CTSF, CTSH, CTTN, CTTNBP2, CTTNBP2NL, CTU2, CUL2, CUL3, CUL7, CUL9, CUTA, CWC27, CWF19L1, CXADR, CYB561, CYB5R2, CYBC1, CYC1, CYP27A1, CYP46A1, CYP7B1, CYRIB, CYSTM1, CYTH3, CZIB, DAAM1, DAAM2, DAB1, DAB2IP, DAGLA, DAGLB, DARS2, DBNDD1, DCAKD, DCC, DCLK2, DCTN2, DDAH1, DDAH2, DDHD2, DDX19A, DDX19B, DDX42, DECR1, DECR2, DEF8, DENND1A, DENR, DEPDC5, DEPTOR, DESI1, DGKA, DGKB, DGKG, DGKI, DGUOK, DHCR7, DHODH, DHRS11, DHX38, DIMT1, DIP2B, DIPK1A, DIRAS1, DIRAS2, DIXDC1, DLAT, DLG1, DLG2, DLGAP2, DLST, DMAC2, DMXL1, DMXL2, DNAJA4, DNAJB14, DNAJB2, DNAJB4, DNAJC11, DNAJC12, DNAJC19, DNAJC28, DNAJC5, DNAJC6, DNM3, DNPH1, DOC2A, DOCK10, DOCK4, DOCK5, DOCK9, DOP1B, DPCD, DPH3, DPH5, DPP10, DPY19L3, DPYSL2, DPYSL4, DPYSL5, DSTYK, DTD1, DTNBP1, DUSP12, DUSP3, DYNC1I2, DYNC1LI1, DYNLL1, EARS2, EBAG9, ECE1, ECHDC2, EEF1A1, EEF1AKMT2, EEF1E1, EFHD1, EFNA1, EFNA3, EFNA5, EGFR, EHBP1, EHMT2, EIF1AD, EIF2A, EIF2B1, EIF2B2, EIF2B4, EIF4E2, EIF4E3, EIF4G3, EIF5B, ELAC2, ELMOD1, ELOC, ELP1, ELP3, EMB, EML1, EML2, EML6, ENAH, ENPP5, ENSA, EPB41, EPB41L3, EPB41L4A, EPG5, EPHB2, EPHB3, EPHB6, EPM2AIP1, EPN1, EPRS1, EPS15, EPS8L2, ERAP2, ERBIN, ERC2, ERCC2, ERI3, ERICH3, ERLEC1, ERLIN1, ERO1A, ERO1B, ERP29, ETFA, ETFB, ETNPPL, EVI5, EVI5L, EVL, EWSR1, EXD2, EXOC6, EXOSC5, EXTL2, F12, FAAH, FABP6, FAHD1, FAHD2A, FAHD2B, FAM107B, FAM110B, FAM114A1, FAM114A2, FAM120A, FAM120B, FAM131B, FAM13A, FAM171A2, FAM177A1, FAM221A, FAM234A, FAM241B, FAM3C, FAM81A, FARP1, FARP2, FARS2, FASTKD4, FBXL16, FBXL18, FBXO22, FBXO27, FCER1G, FCGRT, FCHO1, FCSK, FERMT3, FGF1, FGF2, FH, FHIP2A, FHIP2B, FHIT, FHL3, FHOD3, FIG4, FIS1, FKBP15, FKBP2, FKBP9, FLNC, FLOT1, FLOT2, FMN2, FMNL2, FOXRED1, FSCN1, FTO, FTSJ3, FYN, FYTTD1, FZD7, GABRA1, GABRB1, GAD2, GALK1, GALK2, GALNT16, GAMT, GAP43, GAPDH, GAPVD1, GARNL3, GATC, GATD1, GBA1, GBE1, GBP3, GC, GCA, GCHFR, GCN1, GDI2, GET1, GFAP, GFM1, GFPT1, GFRA2, GFUS, GGACT, GGH, GGT5, GGT7, GIT1, GIT2, GLMN, GLRA3, GLRX2, GLS, GLTP, GMPS, GNAZ, GNB4, GNG10, GNG13, GNG7, GNPDA1, GNPDA2, GOLGA3, GOLGA5, GOLGA7B, GOLPH3L, GOPC, GORASP2, GOSR1, GPD2, GPM6A, GPNMB, GPR155, GPRC5B, GPRIN3, GPSM1, GPT, GRAMD2B, GRIK2, GRIN2A, GRIP2, GRK5, GRM1, GRM2, GRM3, GRM5, GRM7, GRM8, GRN, GRPEL1, GSDME, GSKIP, GSS, GSTCD, GSTK1, GSTM1, GSTM4, GSTM5, GTF2I, GUCY1A2, GYS1, H1-10, H1-2, H1-3, HABP4, HACE1, HACL2, HAPLN1, HARS1, HCN3, HDDC3, HEATR3, HECW2, HEPACAM, HEXD, HIBADH, HID1, HIKESHI, HIP1, HIP1R, HK1, HLA-A, HLA-B, HLA-C, HLA-DMA, HLA-F, HLA-G, HMBS, HMGB2, HMGCS1, HMGN1, HMGN4, HMOX2, HNRNPR, HOGA1, HOMER1, HOMER2, HP, HP1BP3, HPCA, HPCAL1, HPCAL4, HPR, HPS4, HRAS, HSD17B12, HSP90AA1, HSPA12A, HSPA1A, HSPA1L, HSPA4, HSPB1, HSPD1, HSPE1, HSPG2, HTR1A, HYKK, IARS1, IARS2, ICA1, ICA1L, ICAM5, IDE, IDH1, IDI1, IFI44, IGF2R, IGFBP2, IGSF21, IGSF8, IL18, IMPACT, INA, INF2, INPP4A, INPP4B, INPP5D, IPO5, IPO7, IRF3, ISCA2, ISCU, ISLR, ISLR2, ISOC1, IST1, ISYNA1, ITGA1, ITGB5, ITIH3, ITIH5, ITPA, ITPKA, ITPKB, JAKMIP1, JAKMIP3, JAM3, JMY, JPT1, KANK2, KATNAL1, KAZN, KCNIP2, KCNJ11, KCNK4, KCNMA1, KCNMB4, KCNN3, KCNQ2, KCTD10, KCTD16, KCTD2, KCTD21, KCTD6, KCTD7, KDSR, KHK, KIAA0930, KIAA1217, KIF3A, KIF5A, KIF5B, KIFC2, KLHDC9, KLHL22, KNG1, KPNA2, KPNA3, KRT222, KSR2, KYAT1, L3HYPDH, LACC1, LACTB, LACTB2, LAMC1, LANCL1, LAP3, LARP1, LARP6, LARS1, LBP, LCP1, LDAF1, LDHB, LDHD, LGALS3, LHPP, LIAS, LIMCH1, LIMK1, LIN7B, LINGO1, LITAF, LLGL1, LMAN2, LMAN2L, LMBRD1, LMF2, LMNA, LMOD1, LMTK1, LNPEP, LPA, LPAR1, LPP, LRBA, LRFN5, LRP1B, LRP4, LRP8, LRRC8A, LRRC8C, LRRFIP2, LRSAM1, LSAMP, LSM6, LSS, LYN, LYRM4, LYRM7, LYSMD1, LZTFL1, LZTS1, MACROD2, MAF1, MAGI1, MAGI2, MAIP1, MAL2, MAN2A2, MAN2B1, MAN2B2, MAP2K5, MAP6D1, MAPDA, MAPK10, MAPRE1, MAPRE2, MAPT, MARS2, MAVS, MBLAC2, MCAT, MCC, MCCC2, MCF2L, MCTP1, MDH1, MDH2, MDN1, ME1, METTL13, METTL14, METTL26, METTL2B, MFGE8, MGARP, MGLL, MGRN1, MGST1, MGST2, MIEF1, MIF, MIMS1, MIMS2, MINDY2, MINDY3, MIOS, MIPEP, MIX23, MKRN1, MKRN2, MLEC, MLF1, MLF2, MMS19, MMUT, MNDA, MOB3A, MOB3B, MOBP, MOCS1, MON1A, MON1B, MON2, MPP2, MPP3, MPZL1, MRNIP, MRPL11, MRPL23, MRPL48, MRPL54, MRPS34, MRS2, MRTFB, MSH2, MSH3, MSH6, MSRA, MSRB2, MT1E, MT1M, MT2A, MTARC1, MTARC2, MTCH1, MTCH2, MTERF4, MTFMT, MTFP1, MTFR1L, MTG1, MTG2, MTHFD1L, MTIF2, MTMR7, MTPN, MTR, MTRF1, MTSS2, MTX1, MUL1, MVB12B, MVK, MVP, MX1, MYDGF, MYH10, MYO18A, MYO1D, MYO1E, MYRIP, NAA15, NAA25, NAA80, NACAD, NAP1L4, NAPA, NAV1, NBL1, NCAM1, NCF4, NCK1, NCKIPSD, NCLN, NCS1, NDN, NDRG4, NDUFA6, NDUFAF1, NDUFAF4, NDUFS2, NEBL, NECAB1, NECAP2, NECTIN2, NEFH, NEFL, NEFM, NEGR1, NEK4, NEK6, NEK7, NEK9, NENF, NFASC, NFKB1, NFXL1, NGB, NGEF, NHLRC2, NIBAN1, NIBAN2, NIFK, NIPSNAP2, NME2, NME3, NMRK1, NMT1, NOC3L, NOLC1, NOP58, NOS1, NPEPPS, NPM1, NPM2, NPTXR, NRBF2, NRBP2, NRDC, NRP2, NRSN1, NSF, NSFL1C, NSUN2, NT5C, NT5C1A, NT5C2, NT5C3A, NT5DC3, NT5M, NTM, NTN1, NTNG1, NTRK2, NUCB1, NUDCD1, NUDCD3, NUDT15, NUDT16, NUDT9, NUMA1, NUP85, NYAP1, NYAP2, OAS3, OCIAD1, OCIAD2, OGA, OGDH, OGDHL, OGFOD2, OLA1, OLFML1, OMG, OPA1, OPA3, OPCML, OPLAH, OPTN, OSBPL1A, OSBPL2, OSBPL3, OTUD3, OTUD7A, OTULIN, OXA1L, OXLD1, OXNAD1, OXR1, OXSR1, P2RX7, P2RY1, P2RY12, P4HB, PAAF1, PABPC1, PACS1, PACSIN1, PACSIN2, PACSIN3, PAFAH1B1, PAFAH1B2, PAFAH1B3, PAK2, PAK5, PALM, PALS2, PAM, PANK2, PANK4, PANX1, PAPSS2, PARK7, PARL, PARP1, PARP10, PAXX, PCBP3, PCCA, PCDH1, PCDH10, PCDH17, PCDH8, PCDH9, PCDHB10, PCDHB16, PCDHB4, PCDHB5, PCDHGC3, PCGF5, PCLO, PCMT1, PCSK1, PCYOX1L, PCYT2, PDCD10, PDCD4, PDCD5, PDE1A, PDE1B, PDE4B, PDE4D, PDF, PDIA3, PDP1, PDPK1, PDPR, PDXP, PDYN, PDZD8, PEA15, PEAK1, PEBP1, PECAM1, PEX11A, PEX14, PEX3, PEX5L, PEX6, PFAS, PFKFB2, PFKP, PGAM5, PGAP1, PGBD5, PGM2L1, PGM3, PGP, PGS1, PHACTR1, PHB1, PHLDB1, PHLPP2, PHYHIP, PI4K2A, PICK1, PIGO, PIGQ, PIH1D1, PIK3C2A, PIK3CA, PIK3IP1, PIK3R2, PIN1, PIP4K2C, PISD, PITPNB, PITPNC1, PITPNM2, PKP4, PLA2G4A, PLA2G4C, PLAAT3, PLAT, PLAUR, PLCB1, PLCB3, PLCB4, PLCD3, PLCG1, PLCH2, PLD3, PLEC, PLEKHA1, PLEKHA5, PLEKHA7, PLEKHD1, PLEKHG5, PLEKHO2, PLG, PLIN4, PLPP6, PLSCR3, PLTP, PLXNA4, PLXNB2, PLXNC1, PMF1, PMM1, PNISR, PNKP, PNMA8A, PNOC, PNPLA6, PNPLA7, PNPT1, POFUT1, POLG2, POLI, POLR2E, POLR2H, POMGNT2, PPFIA2, PPFIA3, PPFIA4, PPIA, PPIAL4G, PPIL1, PPM1F, PPME1, PPP1R12B, PPP1R12C, PPP1R14B, PPP1R16A, PPP1R1A, PPP1R21, PPP1R37, PPP1R3G, PPP2R2A, PPP3CA, PPP3CC, PPTC7, PRAG1, PRDX2, PRKAB1, PRKAG1, PRKCA, PRKCB, PRKCD, PRKCSH, PRKG2, PRMT2, PRMT3, PRMT7, PRMT8, PROCR, PRODH, PRORP, PRP4K, PRPSAP1, PRR36, PRRC1, PRXL2B, PSEN1, PSMA4, PSMB3, PSMB4, PSMB9, PTGES, PTGR1, PTK2B, PTPA, PTPMT1, PTPN11, PTPRF, PTPRJ, PTPRS, PTPRT, PTRH1, PTTG1IP, PVR, PXK, PXN, PYGB, PYGL, PYGM, PYROXD2, QARS1, QNG1, QPCT, QRSL1, QTRT2, RAB11A, RAB11FIP5, RAB18, RAB21, RAB26, RAB29, RAB31, RAB3A, RAB3C, RAB3GAP2, RAB3IP, RAB40C, RAB5A, RAB5B, RAB7A, RABEP1, RABEPK, RABGAP1, RABGAP1L, RABGGTB, RALB, RALY, RAP1GAP, RAP1GDS1, RAP2B, RAPGEF2, RAPGEFL1, RAPH1, RARS1, RARS2, RASA1, RASA4, RASGRF1, RASGRP1, RASGRP2, RBBP9, RBKS, RBP7, RBSN, RCAN1, RCAN2, RCC1, RCC1L, RCCD1, RCHY1, RCN1, RCN2, REEP5, REEP6, RELL2, REM2, RETREG2, RETREG3, RETSAT, RFT1, RFTN1, RGS14, RGS17, RGS6, RGS7, RHBDD2, RHBDF1, RHCG, RHOBTB3, RHPN2, RIC3, RIDA, RILPL1, RIMS1, RIMS2, RIMS3, RIPK2, RLBP1, RMC1, RMDN1, RMDN3, RNASEL, RNASET2, RNF114, RNF123, RNF14, RNF141, RNF149, RNMT, ROBO1, ROBO2, ROMO1, RPA1, RPRD1B, RPS6KA1, RPS6KA2, RPTOR, RRAS2, RRP1, RRP12, RTF2, RTN1, RTN4, RUFY1, RUSF1, RWDD1, RYR2, S100A16, SAAL1, SAMD10, SAMD12, SAR1B, SARDH, SARM1, SARS2, SAT2, SBDS, SBF1, SBF2, SCAI, SCAMP1, SCAMP4, SCARB2, SCFD1, SCG2, SCG3, SCG5, SCGN, SCN2A, SCO1, SCRIB, SCRN3, SDAD1, SDC4, SDHAF4, SDK2, SEC14L2, SEC24C, SELENBP1, SELENOI, SELENOW, SEMA4A, SEPTIN11, SEPTIN2, SEPTIN3, SEPTIN4, SEPTIN9, SERAC1, SERGEF, SERINC5, SERPINE2, SERPINF1, SETD9, SEZ6L, SEZ6L2, SF3B3, SFXN1, SFXN3, SGSM1, SGSM2, SGTB, SH3BGRL3, SH3GL3, SH3PXD2A, SHB, SHC3, SHD, SHISA4, SHISA9, SHMT1, SIAE, SIPA1L1, SIRPB1, SKIC8, SLC12A9, SLC13A3, SLC16A14, SLC16A3, SLC16A7, SLC17A7, SLC1A1, SLC20A2, SLC25A1, SLC25A11, SLC25A12, SLC25A17, SLC25A19, SLC25A23, SLC25A27, SLC25A40, SLC27A4, SLC29A2, SLC2A12, SLC2A13, SLC2A6, SLC2A8, SLC30A9, SLC35A4, SLC35G2, SLC39A10, SLC41A3, SLC43A3, SLC44A1, SLC45A4, SLC4A1AP, SLC4A8, SLC66A2, SLC6A11, SLC6A12, SLC75A1, SLC7A8, SLC8A2, SLC8A3, SLC9A1, SLCO1C1, SMAP1, SMAP2, SMCR8, SMG6, SMOC1, SMPD3, SMYD2, SNAP29, SNAP91, SNCA, SND1, SNF8, SNPH, SNX1, SNX16, SNX19, SNX2, SNX21, SNX27, SNX29, SNX32, SNX7, SNX8, SOAT1, SORCS1, SORCS2, SORCS3, SOWAHA, SPAST, SPATA2, SPATA33, SPATS2, SPATS2L, SPCS3, SPECC1, SPEG, SPG7, SPHK2, SPINT2, SPIRE2, SPOCK2, SPRY2, SPRYD4, SPTB, SRD5A3, SRGAP2, SRPK1, SRPRA, SRPRB, SRRT, SSBP2, SST, STARD3, STARD7, STAT1, STAT6, STAU1, STBD1, STIM2, STIP1, STK32C, STK38L, STK39, STK4, STON2, STRN, STRN3, STUB1, STUM, STX16, STX1B, STX4, STX6, STXBP3, STXBP5, STXBP5L, SUGT1, SULT4A1, SUN2, SURF4, SV2B, SYMPK, SYN2, SYN3, SYNDIG1, SYNGR1, SYNJ2, SYNPO2, SYT13, SYT3, SYT7, SYTL2, SZRD1, TAC1, TAC3, TACC2, TAGLN2, TANC2, TANGO2, TAP2, TARS2, TARS3, TAX1BP1, TAX1BP3, TBC1D10A, TBC1D19, TBC1D22A, TBC1D5, TBC1D7, TBC1D9B, TBCC, TBK1, TEFM, TEX2, TFCP2, TGFBRAP1, THOP1, THRAP3, THUMPD3, TIMCC, TIMM44, TIMM9, TIMP2, TIPE3, TIRAP, TJP2, TKFC, TKT, TLCD4, TM6SF1, TMEM106B, TMEM109, TMEM119, TMEM120B, TMEM132B, TMEM135, TMEM165, TMEM169, TMEM175, TMEM222, TMEM230, TMEM25, TMEM33, TMEM41B, TMEM68, TMOD2, TMPO, TMPRSS5, TMT1A, TMT1B, TMTC4, TMX1, TNC, TNFAIP2, TNPO1, TNR, TOMM34, TOP2B, TOR1A, TP53RK, TPCN1, TPK1, TPM1, TPMT, TPP1, TPRKB, TPT1, TRAF2, TRAF3, TRAPPC10, TRAPPC2L, TRAPPC3, TRAPPC9, TREX1, TRHDE, TRIAP1, TRIM28, TRIM36, TRIM46, TRIM65, TRIP11, TRIQK, TRMT1, TRMT61B, TRNAU1AP, TRPT1, TRUB1, TSEN15, TSFM, TSPAN14, TSPAN2, TSPAN33, TSPAN4, TSPAN9, TSPO, TTC27, TTC39A, TTC39B, TTL, TTLL12, TTYH1, TTYH3, TUB, TUBG2, TXNL4A, TXNL4B, TYRO3, UAP1L1, UBAC1, UBASH3B, UBE2O, UBE2R2, UBE2V1, UBE2Z, UBE3B, UBR1, UBXN2B, UBXN6, UCHL1, UCK1, UEVLD, UFSP1, UGDH, UMPS, UNC119B, UNC13C, UNC5A, UNC5D, UPF3A, UQCC1, UQCC3, UQCR10, UQCRC1, URB1, USO1, USP30, USP4, USP47, VAC14, VAMP2, VAMP4, VAMP5, VAPA, VARS2, VASN, VASP, VAV2, VAV3, VCP, VCPKMT, VDAC2, VEZT, VGF, VIPAS39, VKORC1, VLDLR, VOPP1, VPS26B, VPS33B, VPS36, VPS37B, VPS37C, VPS4A, VPS4B, VSNL1, VSTM2B, VWA7, VWC2L, WARS1, WASF3, WASHC5, WBP2, WDFY1, WDFY3, WDR1, WDR18, WDR37, WDR45B, WDR6, WDR73, WDR81, WDR91, WIPF1, WIPF3, WIPI2, WNK2, WWP2, XRCC1, XRCC4, XRCC6, YARS1, YEATS4, YIF1A, YJEFN3, YOD1, YWHAE, ZC3HAV1, ZDHHC14, ZDHHC5, ZFYVE1, ZFYVE16, ZFYVE19, ZFYVE21, ZMAT2, ZNF598, ZW10, ZYX, ZZEF1
Column: 41588_2025_2291_MOESM3_ESM.xlsx-Table_S14-Unnamed_2

Genes (96): AARS1, ABCB8, ABCB9, ABCF3, ACADS, ACADVL, ACOX2, ACP6, ADAM10, ADCY2, ADO, ALKBH4, ANXA11, ARL3, ARSA, ATP23, B3GLCT, BCHE, BLOC1S2, CACNB3, CASTOR1, CCDC91, CD38, CDC42BPB, CDH13, CHMP1A, CNNM2, CTPS1, CTSB, CTSH, CUL9, DEPTOR, DHRS11, DLGAP2, DNAJA4, DOC2A, DPCD, DPYSL4, ERLIN1, FAM81A, FHIP2B, FLOT2, FMNL2, GLB1, GNAZ, GPSM1, GYS1, HAGH, HDDC3, HSPA1A, ICA1L, KCNJ11, KCTD21, KHK, LYRM4, MRAS, NPLOC4, NQO1, NRP2, NUDCD1, OPA1, P2RX7, PANK4, PBXIP1, PDF, PGM2L1, PGM3, PLEKHA2, POR, PPA2, PPP1R16A, PPTC7, PRKCB, QPCT, RAB3C, RMDN3, RTN4, RUFY1, SDHAF4, SIRPA, SLC25A12, SLC44A2, SLC75A1, SLC7A8, SNX32, STON2, TARS3, TGOLN2, THUMPD3, TMEM120A, TMEM245, TOM1L2, TPD52L2, WIPF3, WIPI2, YOD1
Column: 41588_2025_2291_MOESM3_ESM.xlsx-Table_S17-Unnamed_1; 41588_2025_2291_MOESM3_ESM.xlsx-Table_S17-Unnamed_2

Paper: PMC12425806 (part 4 of 6)
